Paper: PMC10720444
Gene lists read by software from the paper's tables and supplementary files (Rummagene). Names were converted to human gene symbols, whatever the organism studied; row order is not kept.

Column: Datasheet1.docx-1-Gene_Symbol
Genes (13): CGB3 COL17A1 EBI3 FLNB FSTL3 HSD17B1 HTRA4 INHBA LEP PAPPA2 SIGLEC6 SLC45A4 YWHAZ
